Source: Rummagene, which extracts columns of genes from supplementary tables. Genes are given as human symbols even where the study used another organism, and not in the table's order.

Genes (9): BLM DICER1 DIS3L2 GPC3 HNF1B REST SETD2 TRIM37 WT1
Column: 41416_2020_1102_MOESM8_ESM.xlsx-Sheet1-gene_symbol
Caption: associated with WT or variants reported as pathogenic in the ClinVar database34 (Supplementary Table **7B**)  Supplementary Table 7B

Genes (7): CLEC2B HOXA4 HOXB3 LARP1 TRIM71 TYK2 ZNF710
Column: 41416_2020_1102_MOESM3_ESM.xlsx-Supplementary_Table_2B_-_DMRs_i-Nearest_Gene
Caption: found to be differentially methylated between Subgroup A tumours and non-neoplastic kidney (Supplementary Table **4**)  Supplementary Table 4A

Genes (79): AKR7A2 ALG1 AMER1 ARID1B ASPN BAZ2A BCORL1 BNC1 C7 CAPN15 CCDC88B CD24 CDH3 CHD4 CLIC4 CLMP CSPG4 CTCF CTNNB1 DGCR8 DROSHA EIF1AX FCF1 GHRH GPR52 HERC3 HLA-DRB1 KCNN3 KRAS KRT3 KRTAP5-2 KRTAP5-5 KRTAP9-1 LTF MAP3K4 MAX MED12 MEF2A MMP9 MYCN NCOA3 NEFH NGLY1 OR2T35 OR6N2 OR8H3 PDE4DIP PIK3CA PNPT1 RAI1 RB1 RBL1 RERE RHPN2 RRAD SCRIB SEC24A SELPLG SEMA3G SETD2 SGO1 SHC4 SIK1 SLC3A1 SMO SNAPC1 SOX4 SRSF3 TARS2 TCHH TRAK1 TRIM28 TRIOBP TSLIG3B UNC80 VIT VNN1 WNT11 ZNF485
Column: 41416_2020_1102_MOESM7_ESM.xlsx-Sheet1-gene_symbol
Caption: or those predicted to be damaging by bioinformatic analyses are listed in Supplementary Table **7A**  Supplementary Table 7A

Paper: PMC7853092
